Paper: PMC12037512
Source: Rummagene, which extracts columns of genes from supplementary tables. Genes are given as human symbols even where the study used another organism, and not in the table's order.

Column: fphar-16-1584502.nxml-TABLE_1-Targets
Genes (6): AKT1, IL1B, TNF, MYC, TP53, JUN
